Paper: PMC9198541
Gene lists read by software from the paper's tables and supplementary files (Rummagene). Names were converted to human gene symbols, whatever the organism studied; row order is not kept.

Column: fimmu-13-883694.nxml--Surface_Markers
Genes (5): CD226, CD69, KLRD1, KLRK1, NCR3
